Source: Rummagene, which extracts columns of genes from supplementary tables. Genes are given as human symbols even where the study used another organism, and not in the table's order.

Genes (12): MT-ATP6 MT-ATP8 MT-CO1 MT-CO3 MT-CYB MT-ND1 MT-ND2 MT-ND3 MT-ND4 MT-ND4L MT-ND5 MT-ND6
Column: 41598_2019_51951_MOESM1_ESM.xlsx-Planilha1-Unnamed_0
Caption: found. The full list of variants and proportions is found in Supplementary Material (Table **S1**)  Supplementary Table S1

Genes (8): MT-ATP6 MT-ND1 MT-ND2 MT-ND3 MT-ND4 MT-ND5 MT-ND6 NR4A2
Column: 41598_2019_51951_MOESM2_ESM.xlsx-Planilha1-Shared
Caption: distribution by region and position of these variants is shown in Supplementary Material (Table **S2**)  Supplementary Table S2

Genes (8): MT-ATP8 MT-ND1 MT-ND2 MT-ND3 MT-ND4 MT-ND4L MT-ND5 TG
Column: 41598_2019_51951_MOESM2_ESM.xlsx-Planilha1-Tumor
Caption: distribution by region and position of these variants is shown in Supplementary Material (Table **S2**)  Supplementary Table S2

Paper: PMC6823544
